Paper: PMC5287225
Source: Rummagene, which extracts columns of genes from supplementary tables. Genes are given as human symbols even where the study used another organism, and not in the table's order.

Column: supp_gr.209163.116_Supplemental_Table_S2.xlsx-Table_S2-Unnamed_1
Caption: Supplemental Material
Genes (92): ETS2, ZNF618, TCF3, RNF213, RNF138, SNX13, IRX1, ABCD3, ASCC1, WDFY1, TBC1D15, TBL1XR1, LMO2, NOL4L, PEAK1, PSEN1, TLR1, PDGFRA, CEP192, SET, SF3A2, FLT1, DYM, RUNX1, SLC12A7, FIGNL1, NDUFA9, CHD1L, ZNF608, RNF168, NOL6, OAZ1, TCF7, NGEF, CHD4, MYB, BCR, EXOSC2, ZNF362, NUP214, ELMO1, SLC66A2, ETV6, SNRPE, SH3TC1, KRABD5, KMT2A, ARHGDIB, DOCK8, CREBBP, MEF2D, COQ7, AFF1, PMM2, BORCS5, SLC71A2, PAX5, CDK6, SEPHS1, RHD, FAM216A, PRRC2C, PICALM, MED17, SRPK2, TRPM2, PTEN, HBS1L, NUP93, NSUN3, GATD3, EP300, INO80, PPP2R3B, CXCR4, PIM3, RSRP1, P2RY8, STIL, ZNF106, MAP2K2, DDX5, FAT3, RAG1, TTYH3, EIF3M, E2F4, MLLT10, ZSCAN29, TAF15, PANK3, ST8SIA1

Column: supp_gr.209163.116_Supplemental_Table_S2.xlsx-Table_S2-Unnamed_6
Caption: Supplemental Material
Genes (98): ETV6, RAB21, RUNX1, REP15, NOL4L, MLLT1, ZNF384, SUGCT, PRLR, BAZ2A, NUTM1, SPI1, TBC1D14, ASXL1, PHAX, RBM25, LDHB, KLF2, KMT2A, AHI1, SLC26A11, EXD1, TSC22D3, BCR, PLAGL1, TAF12, MLLT10, SMAD7, MYB, GTF3C5, EIF2AK3, CTDP1, ABAT, IRX2, MTHFD1, ING5, EP300, SERPINE2, CBFA2T3, MLLT3, ETS2, CRLF2, EXTL2, AFF1, PDGFRB, CYBA, ANAPC16, ARHGDIB, AUTS2, SEPTIN9, PBX1, BICD1, LMO1, ZNF106, ELN, TMEM50A, MAFK, EED, RPN1, KLF16, IKZF1, ATF7IP, DYRK4, FBRS, NUP214, METRNL, ABL1, INPP5D, PGM5, SMCO1, TSLP, TAL1, GPN3, TARP, KMT2E, ZBED4, CCNG2, SUMO3, FBRSL1, BCL9, RNF125, PRCC, ARL14EPL, DDHD1, MAD1L1, MRPL47, NKX2-1, STAU1, NICN1, FNBP1, SETX, HAND1, HLF, RPL14, CBFA2T2, PCNT, FURIN, CERKL

Column: supp_gr.209163.116_Supplemental_Table_S3.xlsx-Table_S3-Unnamed_6
Caption: Supplemental Material
Genes (41): FLT3, IRF2BPL, FAM47C, ZMAT5, RIT1, GPATCH8, TEC, PPP1R16A, NF1, PIK3CD, NOSIP, ZNF516, ADGRA1, IRF8, DUSP7, CREBBP, SMC3, PTPN11, G6PC1, SLC23A1, MYCN, MYH8, OR10G4, KDM6A, CHD4, INPP5J, KCTD8, BCL11B, WNK2, SNRNP200, CLIP2, CHD8, PCDHB6, ENPEP, CIT, APEH, DMBT1, ZBTB16, CALHM3, PCDH20, GRIN3B

Column: supp_gr.209163.116_Supplemental_Table_S4.xlsx-Table_S4-Supplemental_Table_S4_Differentially_expressed_genes_related_to_ZNF384-rearranged_ALL
Caption: Supplemental Material
Genes (343): FGFR1, IRF8, BTLA, GAS2L1, ZAP70, ITGAE, RMI2, RNASE6, ADAM15, PTPRD, LATS2, DOK2, STAG3, SERPINF1, RGS1, NR4A2, LTBR, B4GALT1, PRSS57, NFKBIZ, FOSL2, RFTN1, EDEM1, STIM2, CHCHD7, SYNE2, CHST2, CNN3, TOB1, TTC28, CD36, E2F2, DUSP5, ZMYM6, BOLA1, SUSD1, RALGPS2, DAPK1, MAGEF1, ENTPD1, CNR2, ZFP36, CEACAM1, SCN1B, CBX4, MAGED1, PIM3, DDIT4, STK39, HTRA3, SELL, SEC11C, SFXN1, TNFSF9, STING1, SNX30, SERPINB6, CERK, WWC3, CD48, SPHK1, MOB3A, CBX1, TIGD3, KLF10, PHLDB3, ID2, CDCA7, C8orf82, MKNK2, ADGRE2, ATF3, GCSAM, CD302, RAB20, ADGRG5, ACP5, SAMSN1, GGH, PCDH10, EGR3, PIMREG, THEMIS2, CD83, MBOAT1, IQGAP2, CDC14B, BAHCC1, SUCLG2, IFI27L2, S100A16, MME, IRF7, STAB1, CD300LF, PALM, P2RX5, NSMF, MACROD2, IRS2, PLAUR, FRMD8, SH2B3, PER1, GPM6B, JOSD1, PXDC1, NLRP3, MN1, MAGED2, ETHE1, MMP2, RIN3, MOB3B, ZYX, EMILIN2, MTURN, FRMD4A, TMEM131L, CFP, ATP6V0E2, VNN1, F11R, ARFGAP3, CREM, PLXND1, TBC1D16, SESN2, PRKAR2B, HEATR5B, DNAJC1, TMCC3, ZWINT, PMM1, LRRC70, HMCES, MAGEH1, DLL1, FURIN, TMT1A, SPART, ESAM, LRRK1, BCL3, ETV3, CRIP2, SLC2A3, HSH2D, TAMALIN, POU2AF1, AGPAT2, PIM1, NEDD9, PLD6, SEPTIN1, JUNB, LEF1, KLF2, TNRC18, PDE4B, TTC7B, ITPKB, DEF8, LRIG1, LSP1, CLIP2, AP1B1, DERL3, MAFF, ZBTB46, MFGE8, RIPK2, PLPPR2, LPAR6, QRSL1, CCND3, TRIM58, SFXN3, SLC35D2, TRIP6, PPP1R3G, FHL3, SLFN13, TMEM156, SLC45A3, SOCS3, SALL4, GPR183, SLC30A1, EVA1B, H6PD, MED26, RAB40B, SLC39A3, NDRG1, RPH3AL, ATP9A, SPOCK2, NR4A1, TMSB4X, IL7R, PHGDH, LDLRAD4, CSRP2, LBH, HMGB3, ANXA2, CDKN1A, SLC7A7, TPM4, LGALS2, ADK, BIN1, CD33, RUNX2, LYST, TEX30, FAM124B, GATA3, HBEGF, CD34, HGF, GBP2, ITGA6, NHERF2, CD44, FAM241A, MYRIP, SKI, WEE1, BHLHE40, NREP, CREB5, MMP11, S100A4, PRDX1, TMEM263, CYTIP, ICAM4, SEL1L3, OLFML2A, MMP14, GLUL, NFIX, RAG1, CEBPB, STK17B, NRARP, TESK2, DCAF12, LDLR, ID1, PGM1, NFKBID, SCN3A, TFPI, OSM, JMJD6, ABCC1, HS3ST3B1, RAB43, MBOAT7, ADISSP, RILPL2, ANPEP, PTGR1, GOLGA8B, TAF13, RAP1B, FBXO25, MAP3K8, TCL1A, NDFIP1, CD24, FTH1, FSCN1, RASGEF1B, CEBPA, GLIPR1, FAM110A, TJP2, GCHFR, NPDC1, DENND1B, PFKFB3, PRXL2C, HHEX, POMC, PRMT2IP, LMO2, FES, TBKBP1, SNAI1, SLAIN1, NR4A3, SLFN11, IFI30, LTBP3, PLCG2, QSOX2, CLCF1, FXYD5, TPD52L2, GADD45B, CARD19, TGFB1, ADCY6, RAB13, RGS18, PPP1R16B, FLT3, LYN, IGF2R, MVD, SIK1, ABHD17C, HAAO, PLP2, HIP1, DLGAP3, MXRA7, FOSB, RGS2, RAB3D, GSN, HAGHL, ALCAM, ANTXR2, SLC7A5, CHST12, GOLIM4, BCAS4, MCL1, STAT2, DIRAS1, SPP1, ITGA9, CARD11, EHD2, ORAI1, CSF2RB, USP36, KLF3
